Paper: PMC12452556
Source: Rummagene, which extracts columns of genes from supplementary tables. Genes are given as human symbols even where the study used another organism, and not in the table's order.

Column: proteomes-13-00043.nxml-Table_2-Gene_Symbol
Genes (9): ANXA4, CYRIB, HMGB2, KRT1, MMP8, MUC5AC, OLFM4, PRR4, TLN1
